Paper: PMC9046090
Source: Rummagene, which extracts columns of genes from supplementary tables. Genes are given as human symbols even where the study used another organism, and not in the table's order.

Column: 43018_2022_353_MOESM6_ESM.xlsx-Figure_4-Unnamed_13
Genes (32): BLNK, DUSP2, LIMCH1, ATOH8, KRT16, ID1, IL11, SMAD6, ID3, TNNT3, FHOD3, DLX2, ERRFI1, FMO1, CD36, ID2, GATA2, FAT2, RHOBTB3, DHRS3, FMO3, CD24, LHX8, BAMBI, AKR1B10, KRT15, SKIL, SMAD7, DCN, DMRTA2, PPEF1, SAMD11

Column: 43018_2022_353_MOESM2_ESM.xlsx-Supplementary_Table_7-Supplementary_Table_7
Caption: sorting (FACS) to exclude cells expressing hematopoietic, epithelial, fibroblastic or cancer cell markers (CD45, CD**1**)  Multiple-tab Excel workbook
Genes (20): SMAD6, SMAD7, DHRS3, ID1, ID2, CD24, BAMBI, DMRTA2, DLX2, SKIL, ID3, ERRFI1, LIMCH1, RHOBTB3, IL11, DUSP2, LHX8, ATOH8, GATA2, SAMD11

Column: 43018_2022_353_MOESM2_ESM.xlsx-Supplementary_Table_8-Supplementary_Table_8
Caption: sorting (FACS) to exclude cells expressing hematopoietic, epithelial, fibroblastic or cancer cell markers (CD45, CD**1**)  Multiple-tab Excel workbook
Genes (12): KRT16, FMO1, CD36, TNNT3, DCN, FMO3, FAT2, AKR1B10, KRT15, PPEF1, FHOD3, BLNK
